Paper: PMC12514264
Source: Rummagene, which extracts columns of genes from supplementary tables. Genes are given as human symbols even where the study used another organism, and not in the table's order.

Column: 41467_2025_64835_MOESM1_ESM.pdf-0-Gene; 41467_2025_64835_MOESM1_ESM.pdf-13-CSP_Genes
Genes (22): ATM BMI1 CCND1 CCNE1 CDK2 CDK4 CDK6 CDKN1A CDKN2A CDKN2D CHEK1 CHEK2 E2F1 E2F3 ETS1 ETS2 MDM2 RB1 RBL2 SATB1 TP53 TWIST1

Column: 41467_2025_64835_MOESM1_ESM.pdf-0-Gene_1; 41467_2025_64835_MOESM1_ESM.pdf-13-SIP_Genes
Genes (48): ABL1 AKT1 ALDH1A3 CCNA2 CCNB1 CDC25C CDKN1B CDKN1C CDKN2B CDKN2C CITED2 CREG1 EGR1 GADD45A GSK3B HRAS ID1 IFNG IGF1 IGF1R IGFBP3 IGFBP5 IGFBP7 ING1 IRF3 IRF5 IRF7 MAP2K1 MAP2K3 MAP2K6 MAPK14 MORC3 MYC NBN NFKB1 NOX4 PCNA PIK3CA PLAU PRKCD RBL1 SIRT1 SOD1 SOD2 TERF2 TERT TGFB1 TP53BP1

Column: 41467_2025_64835_MOESM1_ESM.pdf-0-Gene_2; 41467_2025_64835_MOESM1_ESM.pdf-13-SRP_Genes
Genes (44): AKT1 CALR CCL2 CCL20 CCL5 CCL8 CD44 COL1A1 COL3A1 CXCL1 CXCL2 CXCL5 CXCL8 FGF2 FGF7 FN1 GLB1 IGFBP2 IGFBP4 IGFBP7 IL11 IL1A IL1B IL6 LMNB1 MMP1 MMP10 MMP12 MMP3 NFIA PLAUR PTEN SERPINB2 SERPINE1 SPARC TBX2 TBX3 TGFB1I1 TIMP1 TIMP2 TNF VEGFA VEGFB VIM

Column: 41467_2025_64835_MOESM1_ESM.pdf-13-SenMayo_Genes_1
Genes (54): ACVR1B ANG ANGPT1 ANGPTL4 AREG AXL BEX3 BMP2 BMP6 C3 CCL1 CCL13 CCL16 CCL2 CCL20 CCL24 CCL26 CCL3 CCL3L1 CCL4 CCL5 CCL7 CCL8 CD55 CD9 CSF1 CSF2 CSF2RB CST4 CTNNB1 CTSB CXCL1 CXCL10 CXCL12 CXCL16 CXCL2 CXCL3 CXCL8 CXCR2 DKK1 EDN1 EGF EGFR EREG ESM1 ETS2 FAS FGF1 FGF2 FGF7 GDF15 GEM GMFG HGF

Column: 41467_2025_64835_MOESM1_ESM.pdf-13-SenMayo_Genes_2
Genes (54): IGFBP5 IGFBP6 IGFBP7 IL10 IL13 IL15 IL18 IL1A IL1B IL2 IL32 IL6 IL6ST IL7 INHA IQGAP2 ITGA2 ITPKA JUN KITLG LCP1 MIF MMP1 MMP10 MMP12 MMP13 MMP14 MMP2 MMP3 MMP9 NAP1L4 NRG1 PAPPA PECAM1 PGF PIGF PLAT PLAU PLAUR PTBP1 PTGER2 PTGES RPS6KA5 SCAMP4 SELPLG SEMA3F SERPINB4 SERPINE1 SERPINE2 SPP1 SPX TIMP2 TNF TNFRSF10C

Column: 41467_2025_64835_MOESM1_ESM.pdf-14-HMGB1
Genes (7): ICAM1 ICAM3 IGF1 IGFBP1 IGFBP2 IGFBP3 IGFBP4

Column: 41467_2025_64835_MOESM1_ESM.pdf-14-TNFRSF11B
Genes (8): TNFRSF1A TNFRSF1B TUBGCP2 VEGFA VEGFC VGF WNT16 WNT2
